Paper: PMC11981817
Source: Rummagene, which extracts columns of genes from supplementary tables. Genes are given as human symbols even where the study used another organism, and not in the table's order.

Column: mmc2.docx-0-Antibody
Genes (13): UCN3, HAAO, KMO, GPX4, CD68, FTH1, ACSL4, MAP1LC3B, NCOA4, AQP5, KYNU, MPO, TF

Column: mmc4.docx-0-Gene
Genes (14): VEGFA, GPX4, TF, KYNU, IL6, MAP1LC3B, ACSL4, NCOA4, KMO, FTH1, PTGS2, MPO, HAAO, UCN3
